Gene lists read by software from the paper's tables and supplementary files (Rummagene). Names were converted to human gene symbols, whatever the organism studied; row order is not kept.

Genes (957): ABCB5, ABHD16B, ABHD8, ACAP3, ACER1, ACOT4, ACP1, ACP3, ACTA1, ACTN2, ADAM12, ADAM21, ADAM30, ADAM8, ADAMTS13, ADAMTS19, ADAMTSL1, ADAMTSL4, ADCY2, ADCY8, ADGRA1, ADGRE2, ADGRG1, ADGRG5, ADRA1D, AFAP1, AKR1C2, AKR7L, AKT1S1, ALDH1L1, ALDH3B2, ALOX15B, ALX4, AMIGO2, AMPD1, AMY1A, AMY2A, ANKLE1, ANKMY2, ANO7, ANXA4, ANXA9, AP2A2, APLP1, APOA5, APOBEC3B, ARHGAP22, ARHGAP32, ARHGDIG, ARHGEF1, ARL4A, ARSB, ASCL2, ATN1, ATP6V1E2, ATXN10, AVIL, AVPR2, AXL, B3GLCT, B3GNT3, BACE2, BAG1, BATF2, BCAS1, BCAT1, BCL2, BDKRB1, BDNF, BEST4, BEX1, BIK, BLVRA, BMP4, BNC1, BNIPL, BOLL, BPI, BRAF, BTK, C12orf43, C1QB, C1QTNF1, C1QTNF3, C1QTNF5, C1QTNF7, C1R, C1orf116, C1orf21, C3, C4BPA, C6orf141, C8G, C9, CACNA1G, CACNA2D2, CALCA, CALD1, CAMK2A, CAMK4, CAPN12, CAPN6, CAPN7, CASP10, CASP14, CASR, CAV1, CAVIN3, CBLN4, CBX4, CCDC120, CCDC47, CCK, CCL3L1, CCN4, CCN5, CCND1, CCND2, CCR1, CD151, CD163, CD164L2, CD19, CD209, CD248, CD274, CD300LF, CD33, CD3E, CD58, CD70, CD79A, CD8A, CD8B, CDC27, CDC73, CDH13, CDH15, CDH18, CDH26, CDHR1, CDIPT, CDK3, CDK5R1, CDKL2, CDKN1A, CDKN2A, CDX2, CEACAM8, CEBPE, CELSR3, CENPH, CEP15, CERK, CES5A, CFAP44, CFAP45, CFTR, CGB2, CHD5, CHFR, CHL1, CHMP1A, CHRDL2, CHRFAM7A, CHRNA6, CIART, CIDEA, CIMAP1C, CIMAP2, CIMAP3, CKM, CKMT2, CLDN3, CLDN4, CLDN5, CLEC14A, CLEC4E, CLEC7A, CLIC3, CLIC6, CLPSL2, CLXN, CMKLR1, CNBD2, CNFN, CNMD, COG8, COL14A1, COL4A1, COL6A2, COL7A1, COL8A1, COLEC11, COPS3, COPS7B, COX7B2, CPA1, CPD, CPN1, CREB3L3, CRHBP, CRHR1, CRIPTO, CRMP1, CRYAA, CRYBB3, CSAG1, CSAG3, CSF1R, CSF3, CSMD2, CSMD3, CSPG4, CSRNP2, CSRP2, CST5, CTSC, CTSG, CTSS, CTSW, CTTNBP2, CUZD1, CX3CR1, CXCL12, CXCL13, CYP11A1, CYP1A2, CYP1B1, CYP27B1, CYP2A13, CYP2C9, CYP2E1, CYP3A43, DAND5, DCAKD, DCC, DCHS1, DCHS2, DCLK1, DDR2, DDX19B, DEFB126, DEGS1, DGKA, DGKZ, DIO3, DIRAS3, DISC1, DKK2, DKK3, DLEC1, DLG3, DLK1, DMRT3, DNAJC5B, DNMT3A, DOC2A, DOK5, DPH7, DPP4, DPP8, DPPA2, DRD5, DSC1, DYNLL2, DYRK3, EAPP, EDARADD, EDDM3B, EDNRB, ELF3, ELK4, ELP2, EMILIN3, EN1, ENPEP, ENTPD2, EPAS1, EPB41L1, EPHA10, EPO, ESR1, ESX1, ETV7, EYA4, F2RL2, FAM110A, FAM135B, FAM163A, FAM241B, FBXL19, FBXL5, FBXO27, FCGR2A, FCRL5, FERD3L, FGA, FGB, FGD2, FGF6, FGFR3, FILIP1, FKBP2, FLG, FLRT1, FMR1NB, FN3K, FNDC5, FOXD3, FOXF2, FRMD4A, FSHB, FSTL1, FUT2, G3BP1, GABBR2, GABRG2, GADD45GIP1, GAGE4, GALC, GALNT7, GALR1, GAPDHS, GATA4, GATA5, GBP1, GBP4, GDPD3, GDPD5, GFRA1, GFRA3, GFUS, GHSR, GIMAP5, GIPC2, GLT8D2, GLUD1, GLUD2, GMFG, GML, GNA14, GNAS, GNG4, GOLM1, GPAT3, GPC2, GPR12, GPR150, GPR15LG, GPR161, GPR25, GPR6, GPR78, GPR83, GPR88, GPX3, GRIK3, GRIN2A, GRM3, GRSF1, GSC, GSX1, GUCY2F, GYPC, GZMK, H2BC3, H2BC9, H3C7, H4C12, H4C13, H4C5, HABP2, HCAR2, HCK, HCLS1, HCRTR2, HDAC11, HDAC3, HDAC7, HENMT1, HHIPL1, HLA-DRA, HLF, HMG20B, HMOX2, HOOK3, HOXB4, HOXB6, HOXC10, HOXC13, HOXD10, HOXD11, HPS1, HRC, HSD17B13, HSPA4, HSPB3, HTR3A, HYLS1, IARS2, IDO2, IER3, IFI44L, IFNL3, IFT88, IGFALS, IGFBP3, IGFBP5, IGFBP7, IKBKE, IL17F, IL17RA, IL18, IL1R1, IL2, IL20RA, IL21, IL6, IL6ST, ILDR1, IMP4, INHBE, IQCH, IRGC, IRS1, ISLR, ITGA3, ITGA9, ITGB1BP1, ITGB6, IVL, IZUMO1, JMJD4, JPH2, JPH3, KCNA6, KCNC3, KCNH7, KCNJ1, KCNJ10, KCNJ15, KCNJ9, KCNK3, KCNN4, KCNQ1, KCNV1, KCNV2, KCTD1, KCTD8, KDELR2, KIAA0930, KIRREL2, KISS1, KLF1, KLHL13, KLK12, KLK3, KMT2C, KNDC1, KRT20, KRT222, KRT31, KRT39, KRT4, KRT6C, KRT8, KRT82, KRT86, KRT9, KRTAP11-1, LANCL3, LARP1, LCAT, LCE2B, LCE2C, LCE5A, LCK, LCN1, LCT, LDHB, LEFTY1, LGALS14, LGALS3, LHCGR, LILRB1, LILRB5, LIN7A, LMOD1, LRFN5, LRP8, LRRC25, LRRC3, LRRC3B, LRRC4, LRRC75A, LRRN2, LY6D, LYL1, LYZ, LYZL4, MAB21L2, MAGEA2, MAGEA3, MAGEA6, MAGEB4, MAGEB6, MALL, MAOB, MAP2K2, MAP3K14, MAP4K1, MAPK8IP1, MAPRE3, MATN1, MATN2, MBD1, MC2R, MCC, ME3, MED15, MEST, METTL4, MFAP5, MFGE8, MGMT, MICAL1, MIEN1, MIIP, MIXL1, MKNK2, MLX, MMP16, MMP7, MOS, MOXD1, MPP2, MRPL20, MRPL28, MRPL43, MS4A10, MST1R, MSX1, MT1E, MTSS1, MUC15, MUCL3, MYH6, MYO5A, MYOC, MYOZ3, MYT1, NAALAD2, NAGA, NAP1L3, NAT1, NCAN, NCSTN, NDUFA12, NDUFAF3, NDUFB10, NDUFS1, NECTIN4, NEGR1, NEIL1, NELL1, NENF, NES, NEU1, NEUROG1, NF1, NFKBIE, NFYB, NHEJ1, NHERF2, NHERF4, NHLH2, NKG7, NKX2-5, NKX6-1, NLRP11, NLRP14, NLRP6, NMRK2, NMUR2, NPAS4, NPFF, NPY5R, NR0B1, NR0B2, NR4A1, NR5A1, NR6A1, NRG1, NRSN2, NSA2, NT5C, NTS, NTSR2, NUCB1, NUDT3, NUP98, NXN, OLFM2, OLIG3, OPRM1, OR1A2, OR1G1, OR5I1, OR5P2, OR5P3, OR7A5, OR7C1, OR7C2, ORMDL3, OSBPL10, OSBPL5, OTOP1, OVOL1, OXCT2, P2RX5, P2RY13, P2RY4, PABPC3, PACSIN1, PAEP, PAQR6, PARVB, PAX1, PCDHB16, PCDHB2, PCGF5, PCYT1B, PDE6B, PDGFRB, PDK4, PDS5A, PDXK, PDZD4, PEX11G, PEX5L, PFKP, PGA5, PGLYRP1, PGLYRP2, PGPEP1, PGR, PHACTR3, PHETA1, PHF20, PIEZO2, PIK3CB, PIP5K1B, PITX2, PKP1, PKP3, PLA2G3, PLA2G4C, PLAAT5, PLAU, PLCG2, PLEKHB1, PLEKHS1, PLPBP, PLSCR1, PLTP, PLXDC1, PNMA1, PNOC, PNPLA5, POPDC3, POU2AF1, POU2F2, POU3F1, POU4F1, PPP1R16A, PPP1R17, PPP1R36, PPP1R3A, PPP1R3C, PPP1R9A, PPP2R3A, PRB2, PRICKLE2, PRKACA, PRKCE, PRKCG, PRKCQ, PROCA1, PROCR, PROK1, PROP1, PRPH, PRSS1, PRSS16, PRSS41, PRSS55, PSG6, PSMC5, PSMD6, PTH2R, PTHLH, PTK6, PTPA, PTPN6, PTPRJ, PTPRO, PTPRR, PTX3, PYCARD, PZP, QSOX1, QTRT1, RAC3, RAI2, RALBP1, RANBP1, RASSF2, RASSF5, RBBP8NL, RBFOX2, RBP1, RBPJL, RDH12, RDH8, REG3G, REM1, RENBP, REPIN1, REXO4, RFLNA, RGS7, RHAG, RHO, RHOJ, RIPOR2, RIT1, RIT2, RNF126, RNF182, ROR2, RPS6KA3, RRAS, RSPH6A, RTP1, RUFY3, RUNX3, S100A13, S100A9, SACK1F, SACM1L, SARDH, SCGB1A1, SCNN1B, SDC3, SDR16C5, SEC14L4, SELL, SEMA4A, SEMG1, SERPINA1, SERPINB10, SERPING1, SFRP5, SFTA2, SFTPD, SH2D2A, SHC3, SHOC2, SIGLEC12, SIGLEC6, SIRPA, SIRPD, SLC12A4, SLC12A8, SLC15A3, SLC16A7, SLC22A16, SLC22A6, SLC22A8, SLC24A3, SLC37A4, SLC38A3, SLC44A4, SLC4A11, SLC52A3, SLC5A11, SLC5A8, SLC67A1, SLC6A12, SLC6A18, SLC6A7, SLC7A3, SLC7A7, SLC9A2, SMARCAL1, SMCP, SNAI1, SNAP25, SNCA, SND1, SNRPB2, SOAT2, SOCS2, SOCS4, SOX11, SP2, SPAG17, SPATA18, SPATA6L, SPATA7, SPDEF, SPG7, SPMIP6, SPON1, SPRR2D, SRARP, SRD5A1, SRPX, SSTR1, SSTR5, SSX4, ST3GAL3, ST6GALNAC1, STAC, STEAP1, STK24, STK25, STMN4, STON1, STXBP2, SYDE1, SYN2, SYNE1, SYT10, SYTL5, TAAR6, TACR3, TAFA3, TAS2R38, TAS2R7, TBP, TBX1, TBXT, TCF19, TDRD9, TEKT3, TEKT4, TESC, TF, TFPI2, TGFB1, TGFB3, TGIF2, THEM5, THOC6, THRB, THYN1, TIGD2, TLR2, TLX2, TM4SF18, TMCO5A, TMED6, TMEM119, TMEM176A, TMEM255A, TMEM268, TMEM59L, TMOD4, TMPRSS3, TMPRSS6, TMPRSS9, TNFRSF11B, TNFRSF9, TNFSF11, TNFSF15, TNNC2, TNNI2, TNNT3, TNR, TNXB, TPM2, TPRKB, TRAF1, TRAPPC12, TRAPPC2L, TRHDE, TRIM17, TRIM29, TRIM49, TRIM51, TRIM54, TRIM55, TRIM69, TRPC6, TRPV4, TSC1, TSKS, TSPAN16, TUBB6, TWIST1, TXNDC15, UAP1L1, UBALD1, UBL4A, UCN2, UMOD, USH2A, USP10, USP44, VAMP5, VAMP8, VANGL1, VGLL2, VILL, VPS33A, VSTM4, VWA5A, VWC2, WDR83, WFDC5, WNT10B, WNT2, WNT3, WRAP73, WT1, XAGE5, XK, XYLT1, ZAR1, ZDHHC1, ZDHHC12, ZDHHC3, ZEB1, ZFP37, ZFP41, ZFP82, ZFTRAF1, ZNF286A, ZNF3, ZNF324, ZNF385D, ZNF43, ZNF44, ZNF454, ZNF488, ZNF511, ZNF540, ZNF541, ZNF560, ZNF577, ZNF710, ZNF80, ZP4, ZSCAN1, ZSCAN29
Column: 12894_2025_1824_MOESM4_ESM.xlsx-GSE157272-GSE157272_Hypomethylated_Genes

Genes (588): ABHD8, ACOT4, ACP1, ACTA1, ACTN2, ADAM12, ADAM21, ADAM8, ADAMTS13, ADAMTS19, ADAMTSL1, ADCY2, ADRA1D, AKR1C2, AKT1S1, ALDH1L1, ALDH3B2, ALOX15B, AMIGO2, AMY1A, AMY2A, ANKMY2, ANXA4, ANXA9, AP2A2, APLP1, APOBEC3B, ARHGAP22, ARHGEF1, ARSB, ASCL2, ATN1, ATP6V1E2, ATXN10, AVIL, AXL, B3GNT3, BACE2, BAG1, BATF2, BCAS1, BCAT1, BCL2, BDNF, BEX1, BIK, BLVRA, BMP4, BNIPL, BRAF, BTK, C12orf43, C1QB, C1QTNF1, C1QTNF3, C1QTNF5, C1QTNF7, C1R, C1orf116, C1orf21, C3, C6orf141, CACNA1G, CACNA2D2, CALD1, CAMK2A, CAMK4, CAPN12, CAPN6, CAPN7, CASP10, CAV1, CBX4, CCDC47, CCK, CCND1, CCND2, CCR1, CD151, CD163, CD164L2, CD209, CD248, CD274, CD300LF, CD33, CD3E, CD58, CD79A, CD8A, CDC27, CDC73, CDH13, CDH26, CDIPT, CDK3, CDK5R1, CDKL2, CDKN1A, CDKN2A, CELSR3, CENPH, CEP15, CERK, CFTR, CHD5, CHFR, CHL1, CHRDL2, CHRFAM7A, CKM, CKMT2, CLDN3, CLDN4, CLDN5, CLEC14A, CLEC4E, CLEC7A, CLIC6, CMKLR1, CNFN, COG8, COL14A1, COL4A1, COL6A2, COL7A1, COL8A1, COLEC11, COPS3, COPS7B, CPD, CRHBP, CRMP1, CRYBB3, CSF1R, CSF3, CSMD2, CSMD3, CSPG4, CSRP2, CTSC, CTSG, CTSS, CTSW, CTTNBP2, CX3CR1, CXCL12, CXCL13, CYP11A1, CYP1B1, CYP27B1, CYP2E1, CYP3A43, DCAKD, DCC, DCHS1, DCHS2, DDR2, DDX19B, DEGS1, DGKA, DGKZ, DIO3, DIRAS3, DISC1, DKK2, DKK3, DLEC1, DLG3, DNMT3A, DOC2A, DOK5, DPP4, DPP8, DYNLL2, DYRK3, EDARADD, EDNRB, ELF3, ELK4, EMILIN3, ENPEP, ENTPD2, EPAS1, EPB41L1, EPHA10, ESR1, ETV7, EYA4, F2RL2, FBXL19, FBXL5, FBXO27, FCGR2A, FCRL5, FGD2, FGFR3, FILIP1, FKBP2, FLG, FLRT1, FN3K, FNDC5, FOXF2, FRMD4A, FSTL1, FUT2, GADD45GIP1, GALC, GALNT7, GALR1, GAPDHS, GATA5, GBP1, GBP4, GDPD3, GDPD5, GFRA1, GFRA3, GIMAP5, GIPC2, GLT8D2, GLUD1, GLUD2, GMFG, GNA14, GNAS, GNG4, GPR161, GPX3, GRIK3, GRIN2A, GRM3, GRSF1, GYPC, GZMK, HCK, HCLS1, HDAC11, HDAC3, HLA-DRA, HLF, HMG20B, HMOX2, HOOK3, HOXB4, HOXD10, HOXD11, HPS1, HRC, HSD17B13, HSPA4, HYLS1, IARS2, IER3, IFI44L, IGFBP3, IGFBP5, IGFBP7, IKBKE, IL18, IL1R1, IL20RA, IL6, IL6ST, ILDR1, IMP4, IQCH, IRS1, ISLR, ITGA3, ITGA9, ITGB1BP1, ITGB6, JMJD4, JPH2, JPH3, KCNC3, KCNJ10, KCNJ15, KCNK3, KCNN4, KCNQ1, KCNV2, KCTD1, KCTD8, KDELR2, KLHL13, KLK12, KLK3, KNDC1, KRT4, KRT6C, KRT8, LANCL3, LARP1, LCAT, LCK, LDHB, LGALS3, LHCGR, LILRB1, LILRB5, LIN7A, LMOD1, LRFN5, LRP8, LRRC25, LRRC3, LRRC4, LYL1, LYZ, MAB21L2, MALL, MAOB, MAP2K2, MAP3K14, MAP4K1, MAPK8IP1, MAPRE3, MATN2, MBD1, MCC, ME3, MEST, METTL4, MFAP5, MFGE8, MGMT, MICAL1, MKNK2, MLX, MMP16, MMP7, MOXD1, MPP2, MRPL20, MRPL28, MRPL43, MST1R, MSX1, MT1E, MTSS1, MUC15, MYO5A, MYOC, MYOZ3, NAALAD2, NAGA, NAP1L3, NAT1, NCSTN, NDUFA12, NDUFB10, NDUFS1, NEGR1, NEIL1, NELL1, NENF, NES, NEU1, NF1, NFKBIE, NFYB, NKG7, NPAS4, NR4A1, NR6A1, NRG1, NT5C, NUCB1, NUDT3, NUP98, NXN, OLFM2, ORMDL3, OSBPL10, OSBPL5, OVOL1, OXCT2, P2RX5, P2RY13, PABPC3, PACSIN1, PAQR6, PARVB, PCDHB16, PCDHB2, PCGF5, PCYT1B, PDE6B, PDGFRB, PDK4, PDXK, PDZD4, PEX11G, PEX5L, PFKP, PGPEP1, PGR, PHF20, PIK3CB, PIP5K1B, PKP1, PKP3, PLA2G4C, PLAU, PLCG2, PLEKHB1, PLSCR1, PLTP, PLXDC1, PNMA1, POPDC3, POU2AF1, POU2F2, PPP1R16A, PPP1R3C, PPP1R9A, PPP2R3A, PRICKLE2, PRKACA, PRKCE, PRKCQ, PROCA1, PROCR, PROK1, PRSS16, PSMC5, PSMD6, PTHLH, PTK6, PTPN6, PTPRJ, PTPRO, PTX3, PYCARD, PZP, QTRT1, RAC3, RAI2, RALBP1, RANBP1, RASSF2, RASSF5, RBP1, RDH12, REM1, RENBP, REPIN1, REXO4, RHOJ, RIT1, RNF126, ROR2, RPS6KA3, RRAS, RUFY3, RUNX3, S100A13, S100A9, SACK1F, SACM1L, SARDH, SCGB1A1, SCNN1B, SDC3, SELL, SEMA4A, SEMG1, SERPINA1, SERPING1, SFTPD, SH2D2A, SHC3, SHOC2, SIGLEC6, SLC12A4, SLC12A8, SLC15A3, SLC16A7, SLC24A3, SLC37A4, SLC44A4, SLC4A11, SLC5A8, SLC67A1, SLC7A3, SLC7A7, SLC9A2, SMARCAL1, SNAI1, SNAP25, SNCA, SND1, SNRPB2, SOCS2, SOCS4, SP2, SPAG17, SPATA18, SPATA7, SPDEF, SPG7, SPMIP6, SPON1, SRD5A1, SRPX, SSTR1, ST3GAL3, ST6GALNAC1, STAC, STEAP1, STK24, STK25, STON1, STXBP2, SYDE1, SYN2, SYNE1, SYT10, SYTL5, TBP, TBX1, TCF19, TDRD9, TESC, TF, TFPI2, TGFB1, TGFB3, TGIF2, THEM5, THRB, THYN1, TIGD2, TLR2, TM4SF18, TMED6, TMEM119, TMPRSS3, TMPRSS9, TNFRSF11B, TNFRSF9, TNFSF15, TNXB, TPM2, TPRKB, TRAF1, TRHDE, TRIM17, TRIM29, TRPC6, TRPV4, TSC1, TUBB6, TWIST1, UAP1L1, UBL4A, USH2A, USP10, USP44, VAMP5, VAMP8, VANGL1, VILL, VPS33A, WNT2, WNT3, XK, XYLT1, ZAR1, ZDHHC1, ZDHHC12, ZDHHC3, ZFP37, ZFP41, ZNF3, ZNF324, ZNF43, ZNF44, ZNF454, ZNF511, ZNF540, ZNF577, ZNF710, ZNF80, ZSCAN1
Column: 12894_2025_1824_MOESM4_ESM.xlsx-Common_Genes-Common_Hypomethylated_Genes

Paper: PMC12128380
